Paper: PMC7664265
Gene lists read by software from the paper's tables and supplementary files (Rummagene). Names were converted to human gene symbols, whatever the organism studied; row order is not kept.

Column: ACN3-7-2082-s002.xlsx-Sheet1-Unnamed_4
Caption: MS were associated with the susceptibility of NMOSD with p‐values less than 0.05 (Table **S2**)  Table S2. Replication of Risk Alleles for MS in those of North European Descent with NMOSD. Chr, chromosome, MAF, minor allele frequency, NA, not applicable, NMOSD, neuromyelitis optica spectrum disorders, OR, odds ratio, RA, risk allele  Click here for additional data file
Genes (58): TRAF3, CD58, CXCR5, JAZF1, TNFRSF1A, GALC, STAT4, EPS15L1, CD69, SLC9A8, ZBTB46, VMP1, TYK2, CLEC16A, CDH3, DDAH1, TIMMDC1, FOXP1, PHGDH, CD86, IQGAP1, SLC2A4RG, TNFSF14, EVI5, TYMP, EOMES, RGS14, ANKRD55, IL2RA, MERTK, VCAM1, ELMO1, IFI30, PLEKHG5, MALT1, BACH2, SLAMF7, MAPK1, AGBL2, PXT1, WWOX, TET2, CBLB, IQCB1, PITPNM2, SP140, MMEL1, SLC44A2, STAT3, DKKL1, FCRL1, INAVA, CD40, NDFIP1, ZMIZ1, AHI1, ZFP36L1, CENPO
